Source: Rummagene, which extracts columns of genes from supplementary tables. Genes are given as human symbols even where the study used another organism, and not in the table's order.

Genes (20): PEA15, FADD, DGCR2, CCL5, APOBEC3B, MAP2K1, TSG101, TNFAIP6, SLC1A5, PFN1, JUNB, PRMT1, ATF3, ENDOD1, TSPAN5, MAP3K1, LMO7, PPP1R12A, PRDX1, PDGFC
Column: v1.xml-Table_4-Gene_Symbol

Paper: PMC3569085
